Paper: PMC8148648 (part 2 of 2)
Gene lists read by software from the paper's tables and supplementary files (Rummagene). Names were converted to human gene symbols, whatever the organism studied; row order is not kept.

Column: NIHMS1688158-supplement-Supplementary_Table_7.xlsx-Table_S6-HEK293T_Gene_symbols
Caption: cell types (as determined by gene expression clustering) based on RBFOX2-STAMP edits (Figure 5G, **Table S7**)
Genes (283): MT-ND3, GALK1, ATP6V1E1, PLA2G12A, MRPL37, TLE4, YPEL3, COMTD1, KRT18, LGALS1, NENF, CPT1C, MAP1LC3B, IQGAP1, COA5, LMNA, DDT, RPS15A, S100A11, SNAP29, CDKN3, MT-ATP6, NAA38, SWI5, CDKN2A, NAXE, NUCB2, MRPL18, CNIH4, GLA, TXN, KGD4, TPI1, ACYP1, RPS4X, NMB, SGO1, PINK1, SCAMP4, TUBA1C, MRPL51, RASEF, DIS3, AK2, SRSF11, RPS2, SKAP2, EIF3D, S100A10, DRG1, COX17, ARF1, H2BC11, CDCA5, BEX2, COX6A1, TEX264, SIGIRR, CSTB, HOXA10, PLS3, SF3B6, YBX3, PITX1, H2BC12, KPNA6, EEF2, FSAF1, MAP3K13, PRC1, PERP, UFC1, DSP, MT-CO1, PRKAR2A, PCDH9, HSP90AA1, ADIPOR1, COA6, CITED1, FAM162A, COX5B, PRCC, SEC61G, JUN, CDC42EP1, SDHB, HEY1, CENPW, HOXD11, ZNF703, FTL, UBE2A, RPS18, MT-ND1, HLA-A, RANGRF, DFFA, SOD2, LMAN2, GPX4, B2M, ACBD3, GAL, SYNGR1, APOC1, AP2S1, LAGE3, RAD23A, XIAP, GABPB2, MRPL55, H1-2, SEPHS2, TIPRL, PCMT1, ANKRD54, FAM50A, SELENOK, POU4F1, DEGS1, GMNN, NDUFB4, BBX, SMC4, PMAIP1, TUBG1, SQSTM1, ATF3, ATP6V0B, RPL24, MESP1, NFIC, RPA2, TFAP2A, PNP, IFT20, CYBA, SYNGR2, UBE2C, HLA-C, SPATC1L, IRAK1, CREB5, HERC5, RPL39, RPL39L, TRAPPC3, IAH1, FOXC1, VKORC1, USP16, CBR1, TCP1, HSPA14, RPL7L1, SAT1, INO80E, PIN4, UQCR10, ELP5, RPS19BP1, SPRTN, CALCOCO2, HEY2, ATP5IF1, OAZ1, SIX1, NUB1, DMKN, C1orf35, LSM3, UQCRQ, SYAP1, UBB, SELENOM, MT-ND4, TSPO, RPL32, CCDC117, NANS, NKAP, RPP14, CHCHD2, RPS15, RPLP1, SELENOS, TUBB4B, RACK1, UPF3B, FAU, JAK1, TNNI3, FANCB, MIF, STX12, TMEM106C, RPL14, BSDC1, PCSK1N, SRSF4, HOXC9, MT-ND2, RPS6, DEPDC1, UBE2S, ALDOA, LDHA, SERTAD1, ZYX, HEBP2, NARF, MT-CYB, ZNF768, NDUFB10, CEP15, SIKE1, XRCC2, COMMD6, PURA, RAD50, ATP5MK, BTF3, CD59, GUK1, TES, GLRX2, UBE2T, RPL26, EIF1, RPL8, JOSD2, EMC3, PYGL, UBE2D2, ATP6AP1, SDF2L1, NKX2-5, RPS28, CENPL, FAAP24, TM2D1, ISG20L2, C19orf81, RBIS, DIAPH3, RPL27, DHFR, BLVRB, SOD1, EMD, CHMP2B, PPM1N, POLR2J3, SBDS, RECQL, MYBL2, MT-ND4L, RPL13, MCRIP2, COX7B, MT2A, ANAPC11, SSR4, MPC2, HIRIP3, NDUFA8, SLC3A2, MAFG, NDUFB6, TAGLN2, DNAJC1, SCML1, RPL15, HPRT1, CCT4, SCAMP3, MT-ND5, CIAO2B, VMA21, KHDC4, RPS7, CSNK1E

Column: NIHMS1688158-supplement-Supplementary_Table_7.xlsx-Table_S6-NPC_Gene_symbols
Caption: cell types (as determined by gene expression clustering) based on RBFOX2-STAMP edits (Figure 5G, **Table S7**)
Genes (295): ADH5, BRD9, DDAH2, ZNF462, TOP1, SET, CCND1, DYNC1I2, RPL34, HNRNPU, PGLS, UPF3A, SMARCC1, RPL10A, ACTB, CRMP1, HNRNPH3, ANP32B, NPM1, ANP32A, CALM3, BASP1, NCKAP5, SRP14, HES6, DPYSL5, SCD, CFL1, MATR3, MORF4L1, MARCKSL1, VCAN, PPDPF, MEIS2, SRSF3, HMGB3, CNIH2, RPL35A, TUBA1A, PGD, PCBP2, RSRC2, NDN, KCNQ2, ZFP36L1, RGMA, YWHAQ, PAK2, ACTG1, BCL7A, TCEA1, EDF1, UBE2I, SEPTIN7, LRRN1, DPYSL2, CARHSP1, RPS27L, GPM6B, COXFA4, FEZ1, PUF60, CNTFR, RARRES2, MACROH2A2, RPS11, SELENOW, PEG10, DDX1, TUBB, DMAC1, TSC22D1, MLEC, PTPRZ1, PCBP4, EIF3J, PCBP1, NME1, JPT1, GDI2, LIMD2, DBI, IGFBP2, GSTP1, BZW2, ARL6IP4, SCAND1, SEPTIN11, FABP5, PRMT1, NOP53, STMN1, EIF1AY, CCNI, ZFHX3, PCM1, SMARCD1, CST3, FKBP3, PRTG, ERCC1, ACAT2, ARGLU1, NKAIN4, FDFT1, PDAP1, ILF3, POLR2L, RPL10, CBX3, RPS9, MAGED1, NES, EEF1A1, QKI, FADS2, SKP1, ATP5F1A, RPS27A, SLC25A3, PFDN5, FADS1, MDK, ATP5F1D, LSM7, NUCLEOLIN, NDUFS5, GNAI2, RPL28, EID1, RTF1, GYPC, PSMC5, RPS29, LIN28A, IGDCC3, YBX1, RPS27, CRIP2, FGFBP3, SRGAP3, RPS23, PTCH1, NICOL1, ATP5MC2, RPS26, SRSF9, SQLE, SERF2, IDH2, TSPAN18, TTYH1, FASN, SINHCAF, TMEM258, CKB, APEX1, MIDN, CHD4, SLC2A1, GTF2I, SOX3, SMS, NME4, FABP7, STMN3, RPS4Y1, TMSB15A, BEX3, SH3BGRL3, ERH, TBCB, CBX1, EIF4A1, NR2F2, PLAGL1, RTN4, BRD7, FTH1, UQCC3, CALD1, TIMM13, HNRNPA2B1, HOMER3, GAPDH, CBX5, HSP90AB1, PEBP1, LDHB, MAP4K4, TIMM8B, POU3F2, RDX, CHD7, RPS12, RFX4, PPIA, HNRNPC, COTL1, TMSB10, HNRNPA1, TFDP2, COL4A2, MARCKS, CDH2, RNF7, NASP, CCND2, RPL23, TUBB2B, FSCN1, CTXN1, GCSH, DTX4, FBLN1, TKT, FNBP1L, DBN1, RPS20, SOX2, XRCC5, RBP1, KIF21A, DAAM1, MACROH2A1, RPL13A, ARL4A, RERE, HNRNPM, HNRNPDL, IDH1, IGF2BP1, RBMX, ODC1, NONO, SNRPF, RHOBTB3, CIRBP, H3-3A, TRA2B, PSIP1, CAMK2N1, PTOV1, HMGB1, CALM2, HNRNPA3, ZNF428, HES5, RPLP0, TTC3, RPL21, SOX11, RAN, MAP1B, TMEM97, KDM1A, VIM, UBE2E3, MACF1, RPL3, SLC25A6, BBLN, SMARCA4, HMGA1, TMSB4X, EIF4G2, MRPL1, SSRP1, PLEKHO1, CENPV, HNRNPD, TUBB2A, SYT1, ARID1A, UBE2L6, UBE2R2, PAFAH1B3, HP1BP3, HMGN3, NREP, FXYD6, SELENOH, HNRNPR, ARK2C, PTMS, KNOP1, NAP1L1, EHMT2, TCF25, MEX3A, BEX1, PTMA, FZD3, METRN, HNRNPK

Column: NIHMS1688158-supplement-Supplementary_Table_6.xlsx-Table_S5-RBFOX2-cluster_gene_symbols
Caption: into distinct HEK293T and NPC subgroups expressing cell-type specific markers (Figure 5F, Figure S5E, **Table S6**)
Genes (100): MAD2L1, HNRNPH1, MARCKSL1, LSM5, ATP5MC3, COX6A1, TUBB, YWHAE, SRSF9, NPM1, SKP1, H3-3B, HNRNPA2B1, SRP14, PTMA, FTH1, RBX1, RANBP1, PCBP2, SNRPE, UQCRH, TOMM6, HMGN3, BTF3, SLC25A5, SNRPB, PPIA, ACTG1, SEC11A, HMGB1, BEX3, DDT, CYCS, CLTA, SPCS1, CKS2, MICOS10, RPL30, PSMA2, NUCLEOLIN, PSMA1, STMN1, TOMM5, H2AZ1, RPL41, BANF1, DYNLL1, PFN1, LDHA, HINT1, TMSB10, SET, YBX1, UQCR10, COXFA4, RAN, C1QBP, GNAS, CHCHD2, HSP90AB1, B2M, CFL1, TPI1, RPS25, HNRNPC, PEBP1, GTF2H5, PPA1, SOD1, UBB, HMGN2, EIF5A, EEF1A1, HSP90AA1, ERH, CKB, PTGES3, DBI, SUMO2, PRDX1, SUB1, SRP9, RPL7, ACTB, HMGN1, OAZ1, ATP5MJ, CSTB, PCLAF, H3-3A, GABARAP, NEDD8, LDHB, RPL23, RPL34, ARF5, CALM2, TXN, SERF2, ARPC3

Column: NIHMS1688158-supplement-Supplementary_Table_6.xlsx-Table_S5-TIA1-cluster_gene_symbols
Caption: into distinct HEK293T and NPC subgroups expressing cell-type specific markers (Figure 5F, Figure S5E, **Table S6**)
Genes (100): CALM2, RPL6, H3-3B, RPS17, SERF2, EEF1A1, BANF1, CKB, RPS25, CKS2, HSP90AA1, ACTB, BEX3, RPL10A, TOMM5, RPL37A, SET, HMGB1, TSC22D3, RPL26, H3-3A, PPA1, NEDD8, H2AZ1, RPL39, VIM, RPS4X, FTH1, LDHA, HSPD1, YWHAE, SRSF9, MICOS10, ACTG1, HMGB2, PFN1, SLC25A5, PTGES3, RPS15A, RPL23, GABARAP, NACA, RPS11, SEC11A, RPL5, SLC25A3, RPS2, RPS14, RPLP1, HNRNPH1, PTMA, YBX1, RPL15, RPS7, RPL7, RPL3, RAN, ATP5MC3, PCBP2, HNRNPAB, RPL23A, CHCHD2, TXN, RPL30, COX6A1, RPL35A, RPS27A, RPS18, SRP9, DDT, RPL27, BTF3, EEF2, UBB, RPL41, RPS24, RPL22, RPS13, PRDX1, LDHB, NPM1, RPL9, RPS8, HNRNPC, EIF4A1, HINT1, STMN1, RPL11, TMSB10, CFL1, RPS29, MRPS24, PSMA2, TPI1, RANBP1, HNRNPA2B1, TPT1, COX7C, PPIA, UQCRH
